Paper: PMC10862694 (part 1 of 2)
Gene lists read by software from the paper's tables and supplementary files (Rummagene). Names were converted to human gene symbols, whatever the organism studied; row order is not kept.

Column: media-1.xlsx-OV3_KDvsOV3_CTR_deg_all-gene_id
Genes (2272): L3MBTL1, CEBPZ, VPS18, PRXL2B, GREM1, MDM4, MBTPS1, JDP2, ITPA, SLC25A33, CMKLR1, APOM, ZNF667, GPR37, CASP1, RHOA, LDLRAD1, ACYP1, SRA1, SLC36A1, ISYNA1, CSF3R, AMY2B, SNAPC4, ZNF793, MTHFD1L, ABCA3, PIM1, GPT2, ARHGEF26, CD63, CHID1, ADORA1, UBE2K, BCL9, PPARD, SMARCA2, HLA-DPA1, BCL11A, PDXDC1, PLCH1, TIAM1, KIAA1191, ACTG1, GBF1, BNIPL, PTK2B, SIX1, MRPL44, ETS2, GBP1, EIF4EBP2, SENP5, COMMD10, CDCA2, TLNRD1, CAP2, GMPR, AGAP4, GFPT1, HSD17B1, TNNC1, PAK3, HLA-DPB1, THRB, BCL7B, VWCE, TMEM129, ANO5, FAM169A, PYGB, RBM47, PPP1R9B, SYNE4, CITED4, NQO2, WSCD2, OAS2, TPI1, TMEM50B, FCGR1A, ALDH18A1, PIGU, RTL6, SLC2A4RG, CDC50B, ACTR1B, AEBP1, TIMM44, PSMA7, PURB, DNASE1L2, SLC31A1, EIF2B5, JPT2, SFTPD, CPED1, INSR, IGSF10, DTX3L, KYAT1, CPNE1, ATP13A2, KDM1A, CYP2S1, ZNF385A, TMED9, POLR2J3, TRIM34, SET, ATP12A, NDUFB10, AQP1, CD81, LMAN1, ZFAND1, UBQLNL, SH3KBP1, FUCA1, SAMD5, INPP1, GTF2E1, TAPBP, ID3, PPM1J, SCRN3, TRIB3, PGLS, SHOC2, NSFL1C, BMP1, ITGB2, BEX2, SLC35B4, UBAC1, ECI1, PTTG1IP, CYRIA, SH2D6, SLC44A2, THAP12, MSH3, MYSM1, OPRK1, SMAGP, ALPL, LZIC, TP53BP2, CHCHD7, TBC1D17, CBFB, TMEM100, OTUD5, TUBB2B, SERPINE2, MIA2, BPIFB4, SDF4, SLC39A3, HLA-DMA, NEK6, TBCB, CUX1, KIF18B, NSG1, DHCR24, EIF3A, ALKBH7, PPA1, SERPINA5, RAPGEF5, UQCRC1, METTL25, DNAAF3, ANTXR2, MYCBP2, TPM2, LHX1, TACR1, AQP5, LRRK1, PHF14, LYPD8, TMPRSS15, RHOBTB2, ZNF491, GRM2, RBSN, HOXA9, SACK1B, CLIP4, DGKQ, DLG5, PDXK, MAGED2, WDR45, AGAP6, ATP5F1A, SHMT2, NDUFS8, DNTTIP2, TIMM17B, FIGNL1, ATF6, NECTIN2, CMTM7, ELK4, NDUFC1, NOVA2, TNNT1, ZBTB44, TUBB2A, WFIKKN1, SNX1, COX6B1, PIERCE1, KLK7, PRX, SLC25A40, KYAT3, CFAP99, EIF2S2, NME7, ERN1, CCDC9B, SURF4, C17orf58, ST8SIA5, SELENOP, CALCB, ST6GALNAC1, POLR3D, DNASE2, TMEM59, GGH, KCNJ13, ODAD4, RAB3GAP2, DUSP22, GUCA2B, GNAS, ISCA2, DAP, SMG7, IFIH1, ARFGEF2, GABARAPL1, CDKN2B, LENG8, ZGPAT, HYPK, CCDC3, PHKA1, HID1, LOC728743, ALDH2, A1BG, PDCD11, KIF23, EIF1, AMMECR1, HARS2, B3GNT5, RHOT1, SYF2, IYD, CCNB1IP1, DYRK3, STMN3, PREX2, PSD4, POU6F1, APLP1, KRT80, MTMR2, GSK3A, RORC, MTMR10, ZNF229, IQCE, ZNF43, PI4KB, SLC9D1, SFXN3, RGS6, CCNL1, CDC123, PHAX, RNF157, EIF4EBP1, CCL28, IGFBP4, TLN1, UBIAD1, MRPS35, HES2, MKI67, CNNM2, MTAP, NICOL1, ZNF721, RAB5IF, GPAT4, TCFL5, CD24, FKRP, ENDOG, ADARB1, DNPEP, PLIN3, POPDC1, CSAD, CRYAB, ARF3, ABRAXAS1, KRT75, CHODL, LRP4, C2orf42, AFG3L2, PSD3, PTPN1, CROCC, AK4, SLC16A7, TRAK2, INAVA, SAMD12, FKBP9, CLIC5, EEIG2, CHI3L1, USP25, FTH1, RFNG, AHI1, SPSB1, NIFK, DYNLL2, DNAJC15, FOXC1, DDB1, CD74, BCAR1, LOC730098, TMED1, RTL8C, FOXG1, RNF141, CTSE, ZNF345, HSPA9, B3GNT6, EDN2, DDX49, FOLR1, POLR2G, ELMO3, HAUS6, PRMT1, PRSS35, PEG10, TLE3, CYP4V2, HSPA6, ICMT, CHCHD2, LMBR1, MAPRE3, KIT, TAF10, ZNF750, BIN1, NUP133, CENPE, MAP2K7, COX6A1, UGT8, IVNS1ABP, SETD3, DUSP10, NPFFR2, SOBP, TNFRSF11B, DMGDH, SLC4A10, CELSR1, BACE2, MLC1, RAMACL, FBXL18, INPP5F, FAM111B, ACTL6A, SH3BP2, TNC, HNRNPUL2, CCND1, ZNF587, PPP2R3A, YME1L1, BOC, MOV10L1, MED27, FAM3A, EME2, RAB11FIP2, CBX6, PSMG3, MAP1LC3B2, SERINC3, PARP8, ABCA1, APOE, RNF24, UTP23, PTEN, CYB5R2, EMILIN2, SLC4A7, RAB6B, MTM1, ISM1, PCDH9, PIGP, AKAP17A, CCL17, RUVBL1, OCLN, CYP4X1, TBCA, DNM3, GOLIM4, ERP29, WNT10A, UNC119B, ARHGAP42, EIF3J, TMEM191B, LIAS, MEIOB, OBSCN, FER1L6, UCKL1, PLEKHG4, ENTPD2, H2BC18, LRIG1, METTL26, FEM1B, NRROS, LYPLAL1, FAR1, TIMM13, PRICKLE1, ASPNAT, LARGE2, ZNF687, TRMT10B, OTULINL, REL, TEKTIP1, LSM7, ATF5, GPR180, TBC1D25, SQOR, PTGR2, RAB6A, SPON2, FKBP11, FITM2, ALDOC, UTRN, CLGN, MKRN3, SH3BGRL2, GTF2A1, HDAC3, TMTC2, PARP9, ITGB6, LOXL2, KIAA0319, UBE2S, INHBE, RNF115, WNT6, NARS1, CTSL, ABCG1, PARP12, BEST1, SYT1, CHTOP, RASAL2, KCNIP1, TIMM10, HYOU1, CERCAM, C1QTNF2, ANGPT4, TRIM67, NDUFA2, MAST3, PUSL1, ZIK1, HOXB9, CLK2, PLAGL2, NT5E, MYOF, TUBA1A, REXO1, GHR, PTPN14, ESRRA, THOC6, MPP7, FTL, DDIT3, TOX4, PRXL2A, NEK5, TRAF5, ARHGAP11A, MXD3, RCE1, NECAB1, KRT85, CHLSN, RAB5B, TRANK1, BDNF, FAM3C, PRTG, GABPB2, MPV17L2, FBRSL1, OTOGL, LY6E, GSTA2, PSAT1, HEXIM2, NTN4, NDUFB7, PDE9A, KIF1B, ZP3, ADRA2A, SNRNP27, PSMF1, PPIA, SLC16A8, HS3ST6, CCDC33, IL32, TMPRSS3, LGALS3BP, COL7A1, PDLIM5, CLSPN, ELL3, TMEM169, LIX1, FAM181B, ARID5A, TRIAP1, LTB, ALDH1L2, CYTH3, PLPP2, CCDC167, CACNA2D2, LINGO1, TUB, ADD3, CRABP2, CMPK2, SARS1, KLHL5, RYR2, NCOA3, GRHL3, TMBIM6, SLC35A3, ARK2N, IFI35, VHL, UBALD2, GSAP, WDR3, PYROXD2, FIZ1, MGP, DNAJC6, S100A3, SMIM10L2A, SEC23IP, ZNF436, MAPK3, ELMO1, FADS1, PLA2G4A, SDHA, CALD1, PI15, LCN12, PEMT, NDUFB11, ANKRD29, TSPAN9, NCOA2, LIN7C, RAD51D, AUTS2, TGOLN2, MRFAP1, TSHR, DLGAP4, CKS1B, ATP5PF, PDE8A, CFD, GOT1, ARL4C, ARHGAP9, PARG, SCARB1, UQCR11, PCDH15, STC1, PRKAR2A, ALKBH8, WARS1, KRT17, FILIP1L, DCXR, S100A9, SEC24D, NECTIN3, CYS1, ENOPH1, CDIPT, SLC51A, TMEM178B, MAP2K4, PNMA8A, CORO1A, NDP, CLTA, MBTPS2, EGR3, YIPF2, MANEAL, CUEDC2, PLPPR3, SENP3, DNAJC11, MTHFD2, ZNF780B, ADM2, KIF5B, PLEKHG2, C10orf67, GATD3, JMY, LRRC23, HPS4, FGF12, HEATR1, DDX41, NDUFV1, INTS11, NCOA4, STYXL1, CLIC4, CARS1, OSGEP, TNNI3, CHIA, TMEM179B, SLC2A1, BTNL9, OLFML2A, TRIM17, KNSTRN, KIAA2013, CDC37L1, BCL2L1, EAF1, UTP6, TOX2, KLK8, CTSB, APOBEC3F, SNTB1, OAS3, DLD, CTDSPL, RYBP, TMCC3, PCK2, SLC9A3, SCARB2, UPP1, PRKDC, ITGA2, UTP11, CAV2, MCM4, LHFPL6, MCMDC2, CDR2L, HLA-DRA, GBP3, ANKRD36, PELI1, HEY1, USP24, C2CD2, MYEOV, SLC16A2, ARHGAP18, SLITRK2, TOMM40, KIF2C, RIPPLY3, NKAP, SNAPIN, N4BP2, RPL9, C6orf141, MIDEAS, ADH7, UBAP2, SLC7A11, EIF4G2, ETV5, CEBPB, PPP2CB, NIPSNAP2, FGFR1OP2, ATP9A, DMRT3, TRAPPC6A, H2AJ, CDH12, IGF2BP3, USF2, GTF2IRD2, TCF7, CCDC97, NDUFA3, PPDPF, TUBGCP3, TRPS1, NRSN2, SAR1A, SEPHS2, SETDB1, OPRPN, SQSTM1, MBOAT1, PTMS, CFAP77, FHL1, HAX1, GDPD5, ELAVL1, IFI44L, ETHE1, MIF4GD, EPS8L1, PRKD3, MLF1, MGAM2, SBF2, LRP2, RARRES2, FREM1, GPSM2, IL15RA, SLC2A12, MRFAP1L2, FNDC10, H2BC21, SYNPO2, STX16, ZNF671, PDHX, ALCAM, KIF20A, EMID1, COL5A1, KLHL35, ANKRD52, PLPPR2, C1QTNF4, FADS3, POGZ, OR2L13, EFCAB3, PINK1, UACA, MFAP3L, CFL2, TECR, COL8A1, DENND2C, STARD10, SGIP1, TMEM102, EFNA5, HINT3, ABCD4, MR1, PDE7A, TERF2, MED31, MN1, COL11A1, ABI1, UBAP1, TRIM8, SPTB, SLC50A1, WDR48, PSD2, ZFP82, TARS2, FASTKD5, TMEM37, BID, FAABTP, KRT23, HK2, NEMP2, KIAA1671, TMEM223, TMEM98, CDON, REC8, NPY, ZNF506, IRAG2, KDM3B, MTHFD2L, CLMN, LRRN4, LEPROT, ZFX, MFAP1, POR, BRME1, KIF4A, NFX1, DCUN1D2, WWC2, ATXN7L2, AGPS, ALDH6A1, PCK1, ALG8, NBR1, SLC35H1, IL13RA1, IL1R1, NDUFS7, TPPP3, ABCA7, WRN, S100A2, DLL3, NBDY, OSBPL7, AMDHD1, NFASC, BRINP1, PKIG, ATP2C2, CDA, HOXD8, DLGAP1, PYCR1, ATP6V0B, SRI, GALE, SOWAHA, LMLN, MOCS2, CD2AP, TMED4, TXNRD1, CTH, TULP4, GJA1, AR, ZNF541, DIS3L, LARP1B, SIRPA, SDCBP, COX18, TAGAP, CARNMT1, PCLAF, CRIP2, ZNF700, ARHGAP1, PIK3R3, LMO4, RHBDD2, DSC2, SUN2, TMEM240, ZNF48, APOA1, COX7A2, DGKH, AMOTL2, SLC7A2, MMAB, AGFG1, CCM2, FKBP4, KCNG1, URM1, CACNA2D1, NPFFR1, LMX1B, CCDC138, TRAPPC3, CRB2, BCAS4, SSX2B, ADAMTSL3, NET1, PLAG1, SGSM3, SLC2A6, CTF1, TRAPPC10, VPS37C, DHX9, HS6ST1, FBXO11, PTGER3, PLCL1, SLC12A2, RAB15, TMEM147, CHPT1, ANKRD34B, CLDN23, ZNF354C, VMA21, ARMH3, PCDHA11, TSR2, NT5M, ABCB4, COL1A2, NPDC1, GRIN2A, TBC1D3E, ISL1, KY, CEP95, NUP214, STK10, ADAMTS12, RBPJ, MAPK13, C2CD4C, GLI3, RABAC1, LYPD1, CHSY1, LRPAP1, MIS18A, F8, IFT22, HELZ2, FOXB1, SOST, PATZ1, SLC16A14, RSAD2, TALDO1, PDZK1IP1, IFT70A, PIK3CD, NFE2L1, KHDRBS3, FCHO1, COPA, NDUFAF4, RERE, BCAP29, BNIP2, LAT2, COL27A1, ASIC1, TEDC1, TSC22D3, AARD, CMTM4, GLUD1, DZIP3, FBXO41, PEX10, USP40, COL26A1, PPARGC1A, SLC39A7, IFI27, MUC15, BCL9L, CEMIP, HSD17B10, PLA2G12A, RNF215, MYLK, SCAND1, PGRMC1, MYRF, GFOD1, AMN, CAPS, UQCRQ, SHOX2, PUM3, EHD2, MRPL11, GARS1, TADA2B, GADD45A, RHBDD1, MED15, VIM, WRNIP1, ATL2, PVR, CRB3, EXO1, NCKAP5L, KRT18, CATSPERT, GREB1, SMARCD1, LURAP1L, HCFC1R1, TMEM141, JOSD1, ZNF556, TAFA5, RIPOR1, ZNF860, KLHL8, CREB5, ADGRF1, ANKH, TMEM79, KIF20B, ATP5ME, H3C6, SYNE2, NDFIP1, GUCY1B1, SACK1F, CCDC18, MX2, IFITM3, FBXO17, SCYL1, CDH1, MLLT1, NEXN, ATP5F1B, ASNS, MACROD1, MDH1, RAPSN, SPINT2, HEYL, ERGIC3, PIGT, RASL10B, NPR1, EMD, STRN4, RC3H1, NTPCR, SINHCAF, COG4, PGCKA1, DCAF12L2, EVI5L, GTPBP2, TMEM64, RPEL1, METTL13, DENND5A, PRSS23, GNB1, HS3ST5, G6PD, HES4, SLBP, ASF1B, ZFP62, CCDC34, RASSF5, ZACN, RTCB, IQGAP3, C5, ADCK1, GPI, CAMK4, NR1D2, CREB3L2, NDUFS6, ZNF426, KDR, EPS8L2, EVA1A, GSN, ARF6, DCAF12L1, NFIB, GNPAT, LDOC1, SLC41A2, NF2, STX19, CHL1, IQANK1, ANAPC7, RAB28, PHF8, CCDC8, PLEKHA4, USP8, ZDHHC24, CNDP2, GRAMD1B, BAK1, C11orf52, CCDC144A, ARL13B, FOXK1, NUPR1, TAF1A, B3GALNT2, TMEM50A, ZNF469, APCDD1, GSTP1, ISOC1, RAB11FIP4, ICAM5, GLDC, TRAF3IP2, RFLNB, TCEA3, RASSF7, STRADB, TMEM130, ATP5F1D, PRUNE1, AP2S1, CHST2, VASN, PROM1, FZD8, GPX4, ADAMTS8, TPX2, CAPN5, REX1BD, NUSAP1, PI16, SLC25A1, EIF6, NDUFC2, BCAR3, NMI, MRPL41, YIF1A, OTUD1, IDH1, EBP, ULK2, SYT11, BCAM, FBXO32, SDHB, DHRS9, DGKD, MLST8, DORIP1, TRPT1, ZNF614, PODXL, KIF25, TEK, NPR2, CAMTA1, LDB2, DSE, YWHAB, FREM2, SLC67A1, PRR5L, PSMD4, H4C5, SAMD4A, PTGES2, ATP10A, HPN, PCF11, SPC24, COX7C, ATP5MF, WASHC2C, DMAC2, AIMP1, MYCL, PROM2, CLDN16, WDTC1, ST6GALNAC2, OCIAD1, PLXNB2, PRSS1, SSR2, WDR62, BRAT1, SLPI, THBS1, PDE1C, H2AC6, MXRA7, LOC102723475, SPACDR, PAQR7, PQBP1, EPHA3, FLRT2, FADS2, CAST, INF2, TGS1, VWA2, SLC25A11, CD58, CDC42SE1, PPP1R18, TMEM216, PXMP2, CD37, ERO1B, PACS1, ENTPD6, TINAGL1, IL11RA, DHTKD1, PRR15L, COX5B, FKBP5, FAM43A, NUBP2, ACO2, SOX21, RGCC, MYO3B, SORL1, PPP6R2, DNM2, ATP11A, SEPHS1, REPIN1, EIF4B, IFIT1, EPB41L2, SAMD9, JAG2, MID1, TGFBR3, DUSP15, SLC16A1, MEGF8, ZC3HAV1, OR7D4, IL15, ZNF358, NTHL1, XPO6, CIITA, UBE2Q2, TXNDC16, FYN, SLC3A2, TPR, LTBP2, GEMIN7, CABCOCO1, MAP1B, CACNB3, BMP7, CACNB1, PDE4DIP, GPR27, ZBTB47, NUDT19, ADGRV1, DHRSX, STUB1, RASSF2, ALDH1B1, ST8SIA4, TMEM160, DGAT1, NUDT15, MARS1, ALDH5A1, ACTR3B, IL18R1, SNAPC2, H4C8, ATXN10, UBXN6, CPSF4, YWHAG, COMMD7, CASP8AP2, C1orf116, CMTM3, UNC5B, C11orf16, TSEN15, NHERF1, TIGD1, SLCO5A1, SNRNP40, MAP1LC3B, RNF135, MLKL, FTO, SCUBE2, NPAS3, CCDC25, PHB2, MYL9, MPZL1, ATP6V1H, PDE4D, PLCD4, GRIN2B, TTC8, RNF181, CYBRD1, RP1, TMEM260, CMTM8, CIAO2B, MCUB, HMGCR, TGIF2, FAM186B, IFI44, KDM5B, ZBTB5, ZNF692, KIF24, ARL3, SEMA3B, OPA3, GUSB, BUB1B, SLC25A39, ESYT2, MCOLN1, ANXA3, HORMAD1, PPM1M, NRCAM, MYH9, VTCN1, TBCEL, SLC6A6, TMEM245, LHX9, TNFRSF12A, TMEM128, PHPT1, INTS4, EVA1B, PGP, MEGF6, PFKL, ULBP3, LRRN1, TNFAIP2, YARS1, RAD23A, APBB2, TANC2, SPINT1, PTX3, SACK1D, SEMA5B, GOLGA8B, ITPKB, HINT1, MICA, COX17, PLEKHB2, ADAMTSL4, RABGAP1, OAZ1, DRAP1, EDEM1, CXXC5, CISD1, GPR85, TIPARP, CIMIP5, RNF126, KLK13, DDR2, SPOCK2, H2AZ2, RPL7L1, LYPD6B, SLC4A4, GABBR2, TSPAN7, JPT1, SHMT1, HSPA13, BASP1, ISOC2, HMGA1, CTDSP1, CFAP44, SSR3, USP31, ENSA, B9D1, DYNLL1, FUT8, MKRN2, METRN, TTI2, KIFC1, CEP250, PSMD10, FUT9, CLDN1, CORO1B, TMEM161A, ATF4, TUT7, DUSP16, AIF1L, ELAVL2, PGAP6, TRPM8, CTNNB1, NR1H2, POLR3B, ATF3, GNB2, KIFC3, APOBEC3C, MCL1, SPRYD3, SDE2, ARHGAP21, XKR6, WNT2B, H2AX, TCEA2, MRGBP, JAG1, RFTN1, GPCPD1, NLRX1, PSPH, DPP4, IFRD1, RNF187, CPM, H2AC11, MEGF9, POLR1B, CADM1, ISG15, GSDMC, SOX4, DLAT, GSPT2, ZBED4, KCNQ3, SOCS5, MYDGF, LDB1, NPIPB4, PTPN3, SMAP2, CARD19, EXOSC6, PARD3, CCDC181, FLNB, DHDDS, COL16A1, CALCA, ZSWIM4, SFT2D2, KLK10, TBC1D31, TBCE, SSUH2, RAB39B, TXNL4A, CRPPA, CARD6, RASSF10, PTPRK, CHAC1, SS18, DHODH, GNAI2, SESN2, HECW2, RASSF8, GALM, TC2N, DIMT1, CKAP4, UQCRFS1, TPBG, FBXW9, KIAA0040, NADK2, PGM1, PLSCR1, RNF19B, LARP6, CPPED1, SPG11, DRC11, KCNK2, ZNF763, GLIS3, VWDE, GAB2, GDF15, SERPINH1, TCTN1, ARHGEF19, FLOT1, DVL1, DERL1, HSPBP1, ST8SIA1, CCDC51, TNRC18, MALT1, BNIP3, CNOT12, GRIPAP1, SETD7, SUPT5H, DCN, PCDHGA2, ELOB, CDYL2, RBMS3, LOC102724023, UBAP2L, CDKN1A, DNAI7, UBXN1, GINS3, RIMS1, TMEM205, ARHGAP23, POU5F1, PEA15, CHRNB2, TSR3, LGALS7B, BNC2, EPCAM, IFNGR1, OPLAH, KATNAL1, PGBD2, ROBO2, HES6, ARSJ, TTK, CD151, CRLF3, POLR2C, TTC17, CKAP5, RD3, VIT, FUZ, TBC1D8, RFT1, ESPL1, CNTN1, H4C2, PRDX5, MPL, SGO2, GTPBP3, RUNX1, GAS6, NLGN4X, VDR, POGK, H2AC8, AAMDC, C15orf61, CA12, FAM13A, KIF3C, ATP9B, HAGH, CYP4F3, MSN, POLR3K, MORC2, SPAG17, NOTCH2, CYCS, ZNF337, SYNC, CAPNS1, SPTLC3, B3GALT2, RHOB, JAKMIP2, SPTSSB, WDR77, RIOX2, NSUN6, RBCK1, BMPR1B, TMA7, CENPF, TEAD1, ASRGL1, BORCS8, ARHGDIG, CALM1, GYG1, SEL1L3, TGM2, SLC15A3, SYTL1, DFFA, RNF182, ARHGAP45, CFAP20, XPOT, HERPUD1, HMMR, KCTD1, CREBL2, RSPH4A, PHGDH, HACD4, CCL20, TLCD1, FBXO28, LOC128125822, LRRC4B, SECTM1, CLDN12, SHANK3, SSH3, TM7SF2, TSC22D4, NSUN5, ABCC3, HACD2, RCBTB1, TMEM158, RCC2, SPEG, CAVIN2, TDRD5, UQCR10, XBP1, CAPRIN1, KCNJ4, KLF6, GON4L, MTERF4, THSD4, PCTP, FAU, PTP4A2, TRO, NCAM1, CYSRT1, ATRAID, KDELR1, PARP4, SACM1L, PSME3IP1, SEMA7A, TMCO1, GALK1, NECTIN1, SSC5D, FGFR1, ARHGAP6, PI4K2B, USP12, COL5A2, SERINC2, DHX15, TMX2, MYOT, USP7, HOMER1, STXBP6, MCFD2, ZNF629, RILPL1, PCNX2, NABP1, HIPK2, CEBPG, TRIM6, SEMA6D, ERV3-1, TRAP1, ZC3HAV1L, MZT2A, UBXN10, COX8A, BLTP3A, SNX33, BTN3A3, SMIM14, ENOX1, USP49, PNISR, BEX1, MEOX1, AKR1C3, ABHD2, RACGAP1, TTC39B, MCOLN3, TBL3, PPAT, AARS1, WDR13, RASAL1, CAPN14, HEG1, NRG1, CREB3L4, SLC6A19, B3GNT9, COX5A, BRD10, SCN4A, KRT8, ACVR1B, XKR4, ABI3BP, GRIK2, RALGPS1, DHRS3, BTBD3, CABIN1, ITM2C, TMF1, ZNF546, PRKCQ, QKI, LRP12, EBF3, KANK4, FGF21, COPZ1, OGFRL1, PLAAT3, SHTN1, ISCU, CFAP418, VPS72, SRSF8, RIGI, SLC7A5, HDGFL3, SMPD1, DLGAP5, MDM2, SATB1, TSPAN11, PCSK7, P3H2, MYD88, TRIO, YOD1, NUDT16L1, FOXL2NB, C14orf132, HMGCL, ARL6IP1, B4GALT6, ANTKMT, CHST15, SLC7A1, QNG1, VEGFC, SLC30A9, PRDX3, TMEM8B, EXOC6, LOC102724428, PPP1R16B, CYFIP1, SUMF2, TMCO4, TRIM59, BRSK1, VPS54, ESPN, MYL6, H2BC12, ECH1, KLF15, KLK14, TFEB, HGH1, MICB, ROMO1, F2R, PITPNM1, CTSZ, DOLPP1, ATP1B1, C11orf71, POLR2A, ABI2, AKNA, SLC68A1, BOK, AKAP6, CDS1, PMAIP1, SOCS1, CSTF2T, TRIM52, EHD4, EVA1C, PIP5K1C, SLC35A2, PNMA2, GNB1L, EXT2, PYGO1, RCN1, DLGAP3, SCD5, TXN2, RPL14, TMEM231, SLC43A1, AMFR, SPDYE6, PCDH1, TMEFF1, KLK11, DOC2B, THOP1, SCEL, TRPV6, CD320, DMTN, INPP4A, TMEM198, NOMO3, COXFA4L2, CCT7, PRUNE2, FYTTD1, PRSS8, PHLDA3, SMIM20, GRK3, CPNE8, NID2, EPB41L4A, GPX3, HOOK3, KIF14, KLHDC2, ATP5MC3, POGLUT3, MIB2, NCSTN, PPA2, ZNF124, CHMP7, GBP4, TMEM208, COL28A1, TOM1L2, RIOK2, WWTR1, LRRC75A, TPM4, BOD1, CYC1, PROSER1, KIF26B, PTGFRN, EFEMP1, PLAA, GAMT, MUC4, SMC3, EPN2, TBC1D14, TAF8, DBNL, PNRC1, TGIF1, CRKL, IFITM2, MRPL21, SIAH3, SORBS2, PPP2CA, MAPK9, IGFBP5, DDA1, SGPP1, ELOVL4, KPNA3, BEX4, USP18, PTMA, H1-0, GDAP1, UCHL1, PPP1R3B, PPP1R14C, PARD3B, STT3B, SLC75A1, KCNK6, HIP1R, EPM2AIP1, DHRS2, COL4A2, XDH, XPR1, IL1RAP, HMBS, BLNK, NME3, COL23A1, IAH1, EXOSC5, CAB39, CYB5A, GSS, WTIP, KCNQ1, YBX3, MRPS34, USP11, XRCC1, UBE2E3, TBC1D9B, RXRA, EIPR1, ANPEP, SPOCD1, SCCPDH, NXPH4, COPS6, HSP90AA1, IARS1, ARHGAP12, DDAH1, ZNF853, EIF4H, CIB2, IFI27L2, RSAD1, LIPT2, PIPOX, TMEM33, HOXA13, EIF2S3, TOR1AIP2, ATP7B, FAM229B, PHF20, NRARP, SMIM13, RUFY2, SPARC, AFAP1L2, UBE2L6, PLEKHG4B, CIRSR, CPT1A, EEF2KMT, TREML1, PIK3C2B, ISL2, RNF180, ZNF148, WDR70, ST6GAL2, CUBN, RDH11, CSF1, VEGFA, FTSJ3, PLCD3, KIF17, TNKS, GNAL, WDR1, RPS18, GDAP1L1, MGAT5B, SHROOM3, MYCN, TMEM71, MAOA, STK17A, PTPRM, TSPAN12, ID4, MINDY1, ID2, MGME1, PCSK1N, SLC18A2, PTPRU, GPD1L, PLEKHB1, EXOSC3, RAP1GAP, ACSL5, MIDN, SULF1, SFRP1, ANKRD36C, LIMK2, ZFP3, DHFR, PPIL6, CLCN3, STRBP, DHX35, SLC25A4, STC2, FOXL2, RTN1, ARL2, BLOC1S6, HMCN2, ADM, FOXP4, CADM2, FNDC4, C1orf210, HSD17B14, MCRIP2, ULBP1, CTNNBL1, CD82, EPHX3, RTN3, TLCD4, CYRIB, SH2B2, PECR, STXBP2, BEAN1, LGALS9, SMC2, TTYH1, UNC93A, ROCK2, NPTXR, NDUFAF3, ENTREP1, AP3M2, CILP, REV3L, CHRNB1, MED24, CAPN6, HEMK1, LNPEP, AKR1B1, KIF13A, SESN3, C3, TFG, JRK, TMEM68, EPHA10, DDIT4, DGLUCY, CAMK2N1, ZNF718, MTA3, CPNE4, SEMA3C, ICE2, FBXO45, COX7B, H3-3B, BLACAT1, HES1, MLLT11, POLR1E, PPP2R3C, HOXA10, PAFAH1B3, TUBGCP6, CSGALNACT1, NR5A1, BUD23, TMOD1, UNC80, VANGL1, ARL6IP6, PDLIM7, ALDH1A1, FOXA2, VPS37D, LONP1, OTUD4, RAB18, KBTBD11, KLF2, KCTD15, CHFR, RFXANK, ANKFN1, PORCN, SSTR2, LSM10, CHN1, HEY2, C6orf132, FAM107A, FBN1, BRI3BP, HRK, SPATS2L, PI3, SLC1A5, AGPAT3, ECHDC1, SLC38A4, KLHDC3, FAM171B, PDSS2, MAPK6, ZMIZ2, GLB1L, CCL2, KLK6, DTYMK, CNIH1, MTCL2, CGRRF1, LOC124904411, WBP2, HJURP, ZNHIT2, SEL1L, UBE2D2, FAT4, C10orf95, RANBP17, ZNF503, WT1, FGF9, DST, RHBDL3, PHTF1, FOXJ1, ATG9A, FTSJ1, ZCCHC8, SPACA9, TMC6, NFU1, PFDN4, EIF1B, ZBTB6, AMN1, FAM20A, LTB4R, INA, TRAF4, SLC25A20, CHCHD6, TRIB2, EPHA2, DRC10, RHOU, STEAP1, RCN2, MIX23, ATP6V0A1, SSR1, ZC3H3, AMOTL1, CHMP2A, AHCYL2, DOCK10, FZD7, CDKN2C, DYNLRB1, SLC26A7, NEUROG2, CAND2, SNRPA, GET1, SLC1A4, MELK, LSM4, ALG10B, KCNIP3, ANOS1, PRCC, TEKT2, HEXIM1, RRP1, RERGL, ARNT2, DYNC2H1, PIN1, BCAT2, ME3, H2BC5, SLC25A10, AADAC, PEX19, TTYH3, SLIT2, SATB2, TENM1, COQ4
